Paper: PMC7689269
Gene lists read by software from the paper's tables and supplementary files (Rummagene). Names were converted to human gene symbols, whatever the organism studied; row order is not kept.

Column: Table_8.XLSX-pairwise-Supplementary_Table_8_interaction_between_target_genes; Table_8.XLSX-pairwise-Unnamed_1
Caption: value (based on STRING database) of each pairwise was shown in Supplementary Tables 4, **8**  Interaction between target genes  Click here for additional data file
Genes (136): VCL INHBB CKMT2 RGS5 CETN1 NT5C2 VDAC2 SFRP5 RPL3L RHOBTB2 GDPD5 TCF15 PODN ASB5 MSH3 CYP7B1 RGL1 DTNA SLC2A12 ST14 MYOM2 GYS1 PKM CALR PAPSS2 MMD ITIH5 PIPOX KCNIP3 MID1 TNNT2 NPR1 CLIP4 MYO1B CERS2 SRPK3 PFKFB1 PTGS1 FRMD6 FHDC1 OXCT1 SQLE ZBTB7B ORC3 VAV1 RAB25 RAMP3 DHCR24 COL6A3 LAMB3 NNT ATP5F1B REEP5 SLC7A3 MMP14 PIP4P2 SLC25A12 PPP1R3A PHGDH MPL KAZN HHATL ADGRL2 GLRX2 BCL6 GPX3 RND1 DPP4 CRAT HMGCR TNIP1 ZFP64 HP FABP4 FBXO40 PGAM2 SMYD1 MSS51 CD38 P4HA1 ADAM28 KLF5 GLUL ACSL1 GLS2 MYBPC1 CASQ1 CACNB1 CHCHD10 CSAD ST3GAL3 ITGA2 ADAMTS3 CLCN1 TRDN FGL1 SYT1 TNFAIP3 TCEA3 ANK2 RFC2 CKAP2 SH3D19 APOA4 CAV3 TNNI1 ADCY2 CYBB MMP9 GP1BB TRAK2 LRRC20 COL24A1 SERINC3 PELI2 CD2AP PITPNC1 SERPINF1 SLC38A3 OBSCN STAB2 HACD1 MFAP4 PRKAG1 C6 APOH TMOD4 ANGPTL5 ADAMTS13 TESK1 LRRC56 PRSS35 HBEGF HPRT1 TSHZ3 SLC37A4

Column: Table_5.XLSX-immune_target_genes-Supplementary_Table_5_Target_genes_identified_by_the_InnateDB_as_immune_genes
Caption: 71 genes were identified as immune-related genes, such as BCL2L1, IL17C, IL1R2, and MMP9 (**Supplementary Table S5**)  Target genes identified by the InnateDB as immune genes  Click here for additional data file
Genes (9): COL12A1 C1QL4 SYT1 FABP4 LMTK1 RELT PDLIM5 IL1R2 MPL

Column: Table_5.XLSX-immune_target_genes-Unnamed_1
Genes (9): INHBB GCLC C6 COL24A1 RND1 MSH3 ADAMTS13 PECR TNFAIP3

Column: Table_5.XLSX-immune_target_genes-Unnamed_2
Genes (9): ITGA2 SBNO2 ANK1 PFKFB1 GLRX2 MYBPC1 TNFRSF6B COL4A6 C7

Column: Table_5.XLSX-immune_target_genes-Unnamed_3
Genes (9): TNIP1 GP1BB SERINC3 MYBPC2 KCNIP3 CALR PLEKHA7 APOA4 COL6A3

Column: Table_5.XLSX-immune_target_genes-Unnamed_4
Genes (9): CYBB SERPINF2 TNXB HAPLN1 PRKAG1 LAMB3 APOH CASQ1 NCF2

Column: Table_5.XLSX-immune_target_genes-Unnamed_5
Genes (9): BCL2L1 DAPK3 CD2AP MFAP4 HPRT1 VAV1 SFRP5 NQO1 PTGS1

Column: Table_5.XLSX-immune_target_genes-Unnamed_6
Genes (9): IGFN1 VCL PTPRS DHCR24 OBSCN BCL2L13 SH3KBP1 CD38 MMD

Column: Table_5.XLSX-immune_target_genes-Unnamed_7
Genes (8): RAMP3 DPP4 BCL6 CKAP2 PACS2 IL17C STAB2 MMP9

Column: fgene-11-590475.nxml--Gene_name
Caption: of 21 genes ranked in the top 10% were selected as the hub genes (**Table 3**)  The hub genes of each clusterSyne2PODNLRRC20RHOBTB2Myh8ANK2Bcl3RND1Rhogzgc:110179CD2APRAB25Tlr5ZBTB7BKLF5pbkGP1BBGp5PKMTESK1ASB5spata5l1atp2a1
Genes (13): LRRC20 CD2AP ZBTB7B ASB5 ANK2 RHOBTB2 TESK1 RND1 KLF5 PKM PODN GP1BB RAB25
